Paper: PMC9493103 (part 2 of 2)
Source: Rummagene, which extracts columns of genes from supplementary tables. Genes are given as human symbols even where the study used another organism, and not in the table's order.

Column: Table_3.xlsx-NR6_vs_NR0-Gene_stable_ID
Caption: Click here for additional data file
Genes (188): ABCB4 ABLIM3 ACSBG1 ADORA3 ALOX12 ALOX15 ANGPTL6 ANKRD9 ASB2 ASTN2 ATP9A B4GALNT3 BCAM BEX3 BNIPL C1orf87 CABP5 CACNG8 CALD1 CARMIL1 CCDC30 CDHR1 CETP CFAP161 CIB2 CLC CLDN9 CLEC2L CLU CPT1B CTDSPL CTSE CTTN CUX2 CXCR6 CYP2D6 CYP4F12 CYP4F3 DDX11 DNAJB13 DSEL EFHD1 EGF ELOVL7 FAM20A FCRL5 FLT3 FMN1 FOXH1 FOXRED2 FPR3 G0S2 GCOM1 GFRA2 GGT5 GNG11 GPER1 GPR84 GRHL1 GSTM1 GTF2H2 H2BC11 H2BC8 H4C9 HBA1 HBZ HDGFL3 HS3ST1 IL5RA IRS1 ITGA2B ITGB3 ITLN1 KCNA3 KCNG1 KDM5D KLHL35 KLRC2 KRT1 KRT72 KRT73 LCN8 LGALSL LIAT1 LOC124904411 LOC124906010 LRRCC1 LRRN3 LSMEM1 LTBP1 MID2 MMP28 MPIG6B MRC1 MYL9 MYO7A MYZAP NBEA NLRP2 NOG NOXRED1 NPRL3 NR3C2 OBSCN OLIG2 OMG PARD3 PAX5 PC PCSK6 PDXP PGM5 PID1 PIK3R6 PKD2L2 PLVAP PPDPF PRKAR2B PROS1 PRSS33 PTGDR2 PTPRK RAB6B RABGEF1 RAD9B RGL4 RHAG RHOBTB1 RIMBP3 RNF43 SAMD14 SCN3A SDK2 SDSL SEC14L5 SEC61A2 SFRP2 SH3BGRL2 SIAE SIGLEC8 SIRAL2 SLC24A3 SLC29A1 SLC51A SLC9A3 SLC9A5 SMPD3 SMTNL1 SPARC SPATC1L SPTSSB STEAP1B STON2 SYNM SYTL4 TDRP TENM4 TFPI TIFAB TMA7B TMEM253 TMEM40 TMSB4Y TMTC1 TNFRSF9 TP53I3 TPGS2 TREML1 TRPC6 TTC7B TTLL7 TUBB2A UBE2C UPK3B USP9Y UTS2 UTY VIL1 VPREB3 VWCE WDR86 WLS WNT16 ZBTB16 ZC2HC1A ZFY ZNF469 ZNF662

Column: Table_3.xlsx-NR6_vs_NR0-Gene_name
Caption: Click here for additional data file
Genes (184): ABCB4 ABLIM3 ACSBG1 ADORA3 ALOX12 ALOX15 ANGPTL6 ANKRD9 ASB2 ASTN2 ATP9A B4GALNT3 BCAM BEX3 BNIPL C1orf87 CABP5 CACNG8 CALD1 CARMIL1 CCDC30 CDHR1 CETP CFAP161 CIB2 CLC CLDN9 CLEC2L CLU CPT1B CTDSPL CTSE CTTN CUX2 CXCR6 CYP2D6 CYP4F12 CYP4F3 DDX11 DNAJB13 DSEL EFHD1 EGF ELOVL7 FAM20A FCRL5 FLT3 FMN1 FOXH1 FOXRED2 FPR3 G0S2 GCOM1 GFRA2 GGT5 GNG11 GPER1 GPR84 GRHL1 GSTM1 GTF2H2 H2BC11 H4C9 HBA1 HBZ HDGFL3 HS3ST1 IL5RA IRS1 ITGA2B ITGB3 ITLN1 KCNA3 KCNG1 KDM5D KLHL35 KLRC2 KRT1 KRT72 KRT73 LCN8 LGALSL LIAT1 LRRCC1 LRRN3 LSMEM1 LTBP1 MID2 MMP28 MPIG6B MRC1 MYL9 MYO7A MYZAP NBEA NLRP2 NOG NOXRED1 NPRL3 NR3C2 OBSCN OLIG2 OMG PARD3 PAX5 PC PCSK6 PDXP PGM5 PID1 PIK3R6 PKD2L2 PLVAP PPDPF PRKAR2B PROS1 PRSS33 PTGDR2 PTPRK RAB6B RABGEF1 RAD9B RGL4 RHAG RHOBTB1 RIMBP3 RNF43 SAMD14 SCN3A SDK2 SDSL SEC14L5 SEC61A2 SFRP2 SH3BGRL2 SIAE SIGLEC8 SIRAL2 SLC24A3 SLC29A1 SLC51A SLC9A3 SLC9A5 SMPD3 SMTNL1 SPARC SPATC1L SPTSSB STEAP1B STON2 SYNM SYTL4 TDRP TENM4 TFPI TIFAB TMEM253 TMEM40 TMSB4Y TMTC1 TNFRSF9 TP53I3 TPGS2 TREML1 TRPC6 TTC7B TTLL7 TUBB2A UBE2C UPK3B USP9Y UTS2 UTY VIL1 VPREB3 VWCE WDR86 WLS WNT16 ZBTB16 ZC2HC1A ZFY ZNF469 ZNF662

Column: Table_3.xlsx-R6_vs_R0-Gene_stable_ID
Caption: Click here for additional data file
Genes (365): ABAT ABHD14A ABO ACAP2 ACBD5 ACP5 ADAMTSL4 ADARB2 ADORA3 AFF1 ALDH1A1 ALOX15 ALPK1 AMN ANKRD50 ANXA3 APIP APOL6 ASB2 ASH1L ATAD2B ATL1 ATP11A ATP13A3 ATP5ME ATP6V0E2 B3GALNT2 BACE2 BACH1 BAD BATF2 BEND7 BIK BNIP1 BTAF1 BTBD8 C12orf57 C2 CACNA2D2 CACNG8 CAMK1 CAPG CARF CARMIL1 CASP5 CCDC144A CCL4L2 CCN3 CCR9 CD151 CD160 CD24 CD274 CD55 CD84 CD9 CDKN2C CEBPE CEP135 CEP170 CHCHD1 CHSY1 CHURC1 CLC CLDN5 CLDND2 CLEC12A CLEC12B CLEC2L CLEC7A CMPK2 CMTM1 CNIH3 CNTNAP2 CNTNAP3 COA4 COPS9 COX6C CPNE5 CREB5 CRIP2 CSGALNACT1 CTBS CTDSPL CTSG CTSK CYP4F12 DDIT4 DDX60 DDX60L DENND4C DGKG DHRS4 DMXL1 DMXL2 DOCK8 DPCD DSC2 DSP EBLN2 EBP EEF1B2 EIF2AK2 ELANE ELF1 EMC9 EP300 EVA1C F2RL1 F5 FAM20C FAM8A1 FARS2 FCAR FCGR1A FCGR3B FCRL1 FCRL5 FHL3 FMN1 FMNL2 FNDC3B FRMD4B FUOM GAB1 GADD45GIP1 GALNT3 GASK1B GBP1 GBP3 GBP5 GBP6 GDF7 GIPR GK GOLM1 GPR141 GPR155 GPX1 GPX3 GRHPR GTF2I GUCY1A1 GVQW3 H2BC21 H2BC4 H2BC5 H2BC7 H4C8 HBG2 HCAR2 HCAR3 HDDC3 HERC3 HERC5 HES1 HIF1A HIP1 HLA-DQA2 HLA-DQB2 HRK HSD17B10 HSPA1B IDO1 IFI27L1 IFI27L2 IFI44 IFI44L IFIH1 IFIT1 IFIT2 IFIT3 IGLL5 IL1RAP IL5RA INPP4B IRF6 ITGA4 ITGB1 ITM2C ITPR2 JCHAIN KDM1B KIF1B KIF20B KMT2E KREMEN1 KRT18 KRT23 KRT73 LAMP3 LAX1 LGALS12 LHFPL2 LILRA6 LIPC LIPN LMBRD2 LMNA LMTK2 LOXHD1 LRRC75B LRRK2 LTF LTN1 LTV1 MAML2 MAP3K1 MCTP1 MDGA1 METTL1 MGAM2 MGMT MGST3 MPIG6B MRPL1 MRPL21 MS4A7 MTARC1 MTMR6 MX1 MYB MZB1 NAIP NCBP2AS2 NCOA2 NDUFB2 NDUFC1 NEBL NEDD4 NEFL NENF NFAT5 NFXL1 NKX3-1 NME4 NPIPB15 NSG1 NT5M NUDT2 OAS3 ODAD4 OLIG1 OLIG2 OSGIN2 P2RY12 PAPSS2 PARP9 PCSK5 PDZK1IP1 PEX39 PIK3AP1 PIK3C2A PIK3CG PITHD1 PLB1 PLCL1 PLEKHN1 PLSCR1 PLXDC2 PMP22 PNMA3 PNMA6A POGLUT3 POLR3K PPP1R3B PRKDC PRSS21 PRSS33 PRSS57 PSMG3 PTGDR2 PTPRN QPCT RAB33B RANGRF RAPGEF2 RASGRP1 REL RESF1 REV3L RIC1 RNASE3 RNF213 ROGDI RPL41 RPL9 RPLP1 RPS18 RPS3A RPS7 RPSA RSAD2 S100Z SAMD9 SAMD9L SCML1 SEC61G SEMA6B SERPING1 SH3RF3 SHISA4 SHPRH SIGLEC8 SLC10A7 SLC26A8 SLC29A1 SLC2A13 SLC2A3 SLC4A7 SLCO4C1 SLMAP SMIM1 SMIM24 SMPD3 SNRPG SNX13 SOCS3 SPDYC SPNS3 SPRED1 SS18L2 ST6GALNAC1 ST8SIA1 STAT1 STEAP4 STS STX17 SUPT3H SVBP SYNJ1 TACSTD2 TANC2 TASOR2 TENM1 TET2 TIMM23 TLR1 TLR5 TMA7 TMEM14C TMEM187 TMEM208 TMEM272 TNFRSF13B TNFRSF17 TNNT1 TP53I13 TRAPPC2B TREML4 TRIM23 TTN USP49 UXT VAMP8 WDFY3 WNT10B ZDHHC11 ZNF292 ZNF438 ZNF532 ZNF575 ZNF593 ZNF768 ZNF81

Column: Table_3.xlsx-R6_vs_R0-Gene_name
Caption: Click here for additional data file
Genes (362): ABAT ABHD14A ABO ACAP2 ACBD5 ACP5 ADAMTSL4 ADARB2 ADORA3 AFF1 ALDH1A1 ALOX15 ALPK1 AMN ANKRD50 ANXA3 APIP APOL6 ASB2 ASH1L ATAD2B ATL1 ATP11A ATP13A3 ATP5ME ATP6V0E2 B3GALNT2 BACE2 BACH1 BAD BATF2 BEND7 BIK BNIP1 BTAF1 BTBD8 C12orf57 C2 CACNA2D2 CACNG8 CAMK1 CAPG CARF CARMIL1 CASP5 CCDC144A CCL4L2 CCR9 CD151 CD160 CD24 CD274 CD55 CD84 CD9 CDKN2C CEBPE CEP135 CEP170 CHCHD1 CHSY1 CHURC1 CLC CLDN5 CLDND2 CLEC12A CLEC12B CLEC2L CLEC7A CMPK2 CMTM1 CNIH3 CNTNAP2 CNTNAP3 COA4 COPS9 COX6C CPNE5 CREB5 CRIP2 CSGALNACT1 CTBS CTDSPL CTSG CTSK CYP4F12 DDIT4 DDX60 DDX60L DENND4C DGKG DHRS4 DMXL1 DMXL2 DOCK8 DPCD DSC2 DSP EBLN2 EBP EEF1B2 EIF2AK2 ELANE ELF1 EMC9 EP300 EVA1C F2RL1 F5 FAM20C FAM8A1 FARS2 FCAR FCGR1A FCGR3B FCRL1 FCRL5 FHL3 FMN1 FMNL2 FNDC3B FRMD4B FUOM GAB1 GADD45GIP1 GALNT3 GASK1B GBP1 GBP3 GBP5 GBP6 GDF7 GIPR GK GOLM1 GPR141 GPR155 GPX1 GPX3 GRHPR GTF2I GUCY1A1 GVQW3 H2BC21 H2BC5 H4C8 HBG2 HCAR2 HCAR3 HDDC3 HERC3 HERC5 HES1 HIF1A HIP1 HLA-DQA2 HLA-DQB2 HRK HSD17B10 HSPA1B IDO1 IFI27L1 IFI27L2 IFI44 IFI44L IFIH1 IFIT1 IFIT2 IFIT3 IGLL5 IL1RAP IL5RA INPP4B IRF6 ITGA4 ITGB1 ITM2C ITPR2 JCHAIN KDM1B KIF1B KIF20B KMT2E KREMEN1 KRT18 KRT23 KRT73 LAMP3 LAX1 LGALS12 LHFPL2 LILRA6 LIPC LIPN LMBRD2 LMNA LMTK2 LOXHD1 LRRC75B LRRK2 LTF LTN1 LTV1 MAML2 MAP3K1 MCTP1 MDGA1 METTL1 MGAM2 MGMT MGST3 MPIG6B MRPL1 MRPL21 MS4A7 MTMR6 MX1 MYB MZB1 NAIP NBL1 NCBP2AS2 NCOA2 NDUFB2 NDUFC1 NEBL NEDD4 NEFL NENF NFAT5 NFXL1 NKX3-1 NME4 NPIPB15 NSG1 NT5M NUDT2 OAS3 ODAD4 OLIG1 OLIG2 OSGIN2 P2RY12 PAPSS2 PARP9 PCSK5 PDZK1IP1 PEX39 PIK3AP1 PIK3C2A PIK3CG PITHD1 PLB1 PLCL1 PLEKHN1 PLSCR1 PLXDC2 PMP22 PNMA3 PNMA6A POGLUT3 POLR3K PPP1R3B PRKDC PRSS21 PRSS33 PRSS57 PSMG3 PTGDR2 PTPRN QPCT RAB33B RANGRF RAPGEF2 RASGRP1 REL RESF1 REV3L RIC1 RNASE3 RNF213 ROGDI RPL41 RPL9 RPLP1 RPS18 RPS3A RPS7 RPSA RSAD2 S100Z SAMD9 SAMD9L SCML1 SEC61G SEMA6B SERPING1 SH3RF3 SHISA4 SHPRH SIGLEC8 SLC10A7 SLC26A8 SLC29A1 SLC2A13 SLC2A3 SLC4A7 SLCO4C1 SLMAP SMIM1 SMIM24 SMPD3 SNRPG SNX13 SOCS3 SPDYC SPNS3 SPRED1 SS18L2 ST6GALNAC1 ST8SIA1 STAT1 STEAP4 STS STX17 SUPT3H SVBP SYNJ1 TACSTD2 TANC2 TASOR2 TENM1 TET2 TIMM23 TLR1 TLR5 TMA7 TMEM14C TMEM187 TMEM208 TMEM272 TNFRSF13B TNFRSF17 TNNT1 TP53I13 TRAPPC2B TREML4 TRIM23 TTN USP49 UXT VAMP8 WDFY3 WNT10B ZDHHC11 ZNF292 ZNF438 ZNF532 ZNF575 ZNF593 ZNF768 ZNF81

Column: Table_3.xlsx-R0_vs_NR0-Gene_name
Caption: Click here for additional data file
Genes (401): AACS AARSD1 ACADS ACBD5 ACOT13 ADAMTSL5 ADAT3 ADGRD1 ADGRL1 AKAP1 ALAS1 AMDHD1 ANKRD50 AP1G1 AP4S1 APBA3 APLF ARFGAP3 ARHGEF39 ARHGEF4 ARPC1B ARRB2 ASB7 ATG4C ATG4D ATN1 ATP6V0C ATP6V1C1 ATRIP B3GALT9 BAIAP2L2 BICRA BIN2 BLOC1S2 BMAL1 BPNT1 BRK1 BYSL C14orf93 C17orf107 C18orf54 C19orf44 C1D C22orf39 C3orf18 C4orf46 CAMLG CCDC112 CCDC22 CCDC28A CCDC85C CCHCR1 CCNE1 CD70 CDC42BPG CDCP1 CENPB CENPC CEP128 CEP162 CEP295 CEP70 CFAP184 CFDP1 CHML CHST8 CKAP5 CLEC2B CNIH4 CNOT12 COL5A1 COQ6 CPT2 CREBRF CROCC CSRNP2 CSTA CTRC CUL3 CUL7 CXCL16 CYTIP DAG1 DAZAP1 DDR1 DEDD DERA DESI2 DHTKD1 DHX29 DNAAF11 DNAAF5 DNAJC17 DOCK11 DOT1L DPP9 DTD1 DTD2 DUS3L DUSP14 DVL1 EAPP EDEM2 EEFSEC EIF2B2 ELOVL1 EMC2 EPHB6 ERCC8 ERGIC2 ERI1 ESYT1 ETNK2 EVI2A EXOC3L2 EXOSC5 F8 FAAP100 FAM228B FBF1 FBXO41 FCGR3A FIP1L1 FIZ1 FMO4 FOXK1 GAB1 GBE1 GGACT GLA GLB1L3 GMPR2 GOLGA3 GON7 GPR35 GPRASP3 GPSM1 GRAMD4 GRM2 GSS GSTO2 HERPUD2 HNRNPA1L2 HOMEZ HSD17B1 HSD17B4 HSF5 IBA57 INF2 ING3 ING5 INPP5E INTS15 JMJD4 JRK KATNBL1 KBTBD4 KCTD17 KIZ KLHL22 KLHL26 KMT5A KRABD3 KRT18 LAMTOR3 LETM1 LLPH LMNB2 LRRC1 LRRC14 LRRC20 LTBP3 LYG1 MACROD1 MAN1C1 MAZ MBD2 MED7 MEGF6 MEMO1 METTL18 MFSD12 MINDY2 MITF MLX MMACHC MMS22L MPC1 MRM1 MRPL1 MRPL4 MTA1 MTHFR MVD MYH7B MYLIP MYPOP NAV3 NCDN NCK1 NECAB3 NELFA NFKBIL1 NFYA NHERF2 NHLRC1 NOC2L NOL6 NRSN2 NTRK1 NUBP2 NUP37 OCM ODR4 OGFOD3 OSBPL11 OSBPL9 OXSR1 P2RX1 PAOX PARG PATL1 PCNX1 PDK4 PECR PHF20L1 PHF23 PHKB PHLDB2 PHLDB3 PIGBOS1 PIGF PLEKHG5 PLXNA1 PMAIP1 PNMA1 PNPLA8 POGLUT3 POLE POLK PORCN PPP1R16A PRELID3B PRLR PROCR PRR7 PRRT1 PSMA1 PSMD12 PSMD6 PSMD9 PYCR3 R3HCC1L RAB18 RAB1A RAB33B RAB4A RABIF RABL6 RACGAP1 RAD21 RAD50 RAI1 RAMP1 RBL1 RBM22 RCC2 REPIN1 REXO5 RIDA RNF25 RPL17 RPP40 RRP1 RTL10 SACK1H SAP30L SARM1 SBF1 SDF2L1 SDF4 SETD3 SHMT1 SIRPD SLC16A1 SLC22A23 SLC25A22 SLC25A43 SLC35A1 SLC35B2 SLC9A5 SMKR1 SMPD1 SMPD4 SNAPC5 SNRNP35 SNX8 SOCS1 SOX12 SPAG8 SPON1 SQLE SRD5A1 SRP19 SRPK2 ST3GAL6 STAM2 STK11 STX5 SUCLG1 SUCNR1 SUV39H1 SYS1 TBC1D24 TBC1D30 TBC1D3L TBK1 TBPL1 TCAIM TCTA TDRD12 TECPR1 TEKTIP1 TELO2 TEX22 TFR2 THAP11 THAP2 THAP7 THEM6 THOC6 TIGD5 TIMM44 TMCO4 TMEM167B TMEM250 TMEM260 TMEM50A TMEM68 TMLHE TMPRSS13 TOMM5 TOR1A TPK1 TPRN TRAM2 TRAPPC6B TRMT44 TSG101 TSPAN17 TTLL1 TUT7 TXNRD2 UBE2G1 UFD1 USP36 UTP14A UTP14C VARS2 VEGFB VPS37A VRK2 VWA8 WDR24 WNT7A XKR7 XPR1 XRCC4 YAF2 ZBED11 ZBTB45 ZC3H12D ZCCHC10 ZCCHC8 ZFP69 ZMYM2 ZMYND19 ZNF16 ZNF212 ZNF256 ZNF282 ZNF350 ZNF444 ZNF470 ZNF568 ZNF575 ZNF579 ZNF615 ZNF66 ZNF696 ZNF707 ZNF717 ZNF75A ZNF775 ZNF784 ZNF804A ZNF821 ZNF853 ZSCAN16 ZSWIM4 ZSWIM9

Column: Table_3.xlsx-R1_vs_NR1-Gene_stable_ID
Caption: Click here for additional data file
Genes (509): AAMDC AASDH ABI2 ABLIM3 ACHE ACKR3 ACTR3B ADCY6 ADORA2B ADRA2A AGAP4 AGAP6 AHI1 AKT1S1 ALDH1A2 ALDOA ALG13 ALOX12 ANK1 ANKRD9 AP2S1 APLF APP AQP1 ARFIP2 ARL10 ARLN ATG10 ATG16L1 ATG2B ATP6V0C ATP6V1E2 ATXN7L2 B3GALT6 BBLN C1orf56 C9orf72 CABP5 CALM3 CAMTA1 CAPRIN2 CARM1 CAVIN1 CBR4 CCDC14 CCDC66 CCDC7 CCDC80 CCDC85C CCDC92 CCNB1IP1 CCNI2 CD151 CD200R1 CD300C CD82 CD9 CDC42EP1 CDIN1 CDIPT CDK2AP1 CDKAL1 CDKN1A CEMIP CENPF CEP44 CEP70 CETN2 CFD CFDP1 CHIC1 CHID1 CHRNA2 CHST7 CLDN12 CLDN5 CLEC1B CLEC2D CLEC2L CLIP2 CLK4 CLTB CLU CMTM5 CNKSR1 CNOT9 CNPPD1 COL6A3 CRACDL CRAT CTDSPL CTIF CTNNBL1 CTPS1 DDX19A DGKH DHRS12 DIP2A DLEU7 DMTN DNAH17 DNAJB2 DNM1 DOHH DORIP1 DPY19L4 DPYSL4 DTNB DTWD1 DTWD2 DUSP6 DYNLL2 E2F1 E2F2 ECHDC3 EEF1AKMT4 EEF1E1 EEIG2 EFNB1 EHD2 EHD3 EIF4EBP1 EIF5B EMILIN1 ENPP5 EPHX1 ERP27 ESPN EXOC3L2 F8 FAHD1 FAM110A FAM124B FAM149B1 FARP1 FASTKD1 FBLN7 FBXO48 FBXW7 FHL3 FIGNL1 FILIP1L FIS1 FNBP4 FNTB FUNDC2 GABARAP GADD45GIP1 GAS2L1 GFI1 GFI1B GFOD2 GLB1L3 GM2A GMPR GNA12 GNAZ GNG5 GNMT GP1BA GPR171 GPRC5B GRAP2 GRK5 GTF3C3 H2AJ H3C6 H4C5 HDX HEBP1 HMBOX1 HOMER2 HOXA10 HPN HSPA14 HTRA1 IBA57 ICAM4 IFT172 IQCB1 IQCN IRAK4 IRF9 ITGA2B ITGB5 JHY JPH4 KCNK6 KCNQ5 KCTD6 KCTD7 KIFC3 KMT5A KNSTRN KNTC1 KRIT1 LANCL1 LDLRAD3 LGALS8 LINS1 LIPT1 LMNA LOX LPL LRRC25 LY6G6F MAF1 MAMLD1 MAP10 MAP1A MARCHF2 MARCKSL1 MCUR1 MED11 METTL15 METTL3 METTL4 MGAT4B MGLL MICAL2 MINDY3 MIS12 MLLT10 MMACHC MMP24OS MPC2 MPHOSPH9 MPL MPST MRC2 MRFAP1 MROH8 MSANTD3 MTURN MTUS1 MYADM MYL9 NAA35 NADSYN1 NANP NAPSA NCR3LG1 NDUFAF3 NDUFAF6 NDUFB9 NDUFS6 NECAP1 NEMP1 NHERF2 NME6 NPIPA1 NPRL2 NR2C1 NRGN NUBPL NUDT1 NUDT18 NUP42 OAF OCM ODC1 ODF2L ORC5 OTUD7A P2RY10 PABPN1L PARVB PATL2 PCDH12 PCGF2 PCSK1N PCSK6 PDLIM1 PEAR1 PEX1 PEX12 PEX19 PEX3 PGRMC1 PHF24 PHLDA1 PIAS3 PIGL PIGN PIM1 PINK1 PITPNM3 PKM PLAAT1 PLD3 PLEKHO1 PLK4 PLLP PLPP7 PLXNA2 PMVK POC5 POLI POLL POLR1G PPA2 PPIB PPIP5K1 PPP3CC PRP4K PRR33 PRRT3 PRSS22 PRSS36 PRX PSMA2 PSMD9 PTCD3 PTGIR PTGS1 PTMS PTPA PTPRF PXDC1 RAB3IL1 RALGPS1 RAPGEF3 RARS2 RBAK RBIS RBL1 RBM4 REC8 RETREG2 REV1 RFC5 RFX5 RFXAP RGS16 RHCE RHNO1 RILPL2 RIPOR3 RNF187 RNF208 RNF7 RNFT1 RPLP2 RPRD1A RRP7A RSKR RTKN RXRA SAC3D1 SAMD14 SC5D SDC2 SDC4 SDF2L1 SEC14L5 SEPSECS SERPINF2 SETDB2 SH3BGRL3 SHARPIN SHFL SIRT5 SLC1A5 SLC22A23 SLC25A28 SLC2A9 SLC30A6 SLC35E4 SLC37A4 SLC39A11 SLC39A3 SLC41A1 SLC5A9 SLC6A8 SLC7A5 SLX9 SMARCAD1 SMIM3 SMIM35 SMIM8 SMOX SMS SNN SNRPF SNX32 SOX6 SP140L SPARC SPATA33 SPIN4 SPINT1 SPINT2 SPOCD1 SPR SPRYD3 SPTB SRC SRGAP3 STRIP2 SURF6 SVBP SYNJ2BP SYNPO2 SYTL2 SYTL4 TAF11 TAL1 TAP2 TARBP1 TBXAS1 TFPT TGDS TGM1 THBS1 THOC1 TIA1 TIGD3 TIMCC TIMM22 TIPE1 TLCD4 TLDC2 TMA7B TMCC2 TMCO4 TMEM107 TMEM184A TMEM255A TMEM260 TMEM51 TMEM69 TMEM86B TNFRSF8 TNNT1 TOLLIP TOR4A TPM1 TRAF5 TREML1 TRIM10 TRMT10A TRMT61B TRNP1 TSEN15 TSPAN33 TSPAN9 TSR3 TST TTC13 TTC31 TTC7B TUBA8 TUBE1 UBA3 UBE2C UBL7 UBXN1 UQCC1 UQCRB USP45 USPL1 VAMP4 VCL VPS8 VWF WIPI1 YAF2 ZACN ZBED8L ZBTB26 ZBTB35 ZBTB49 ZBTB5 ZCCHC17 ZCCHC24 ZDHHC13 ZDHHC23 ZFAT ZFP1 ZFP3 ZFP69B ZMAT2 ZNF202 ZNF211 ZNF250 ZNF254 ZNF26 ZNF276 ZNF283 ZNF358 ZNF473 ZNF490 ZNF512 ZNF532 ZNF540 ZNF565 ZNF567 ZNF594 ZNF680 ZNF697 ZNF711 ZNF75D ZNF765 ZNF768 ZNF805 ZNHIT3 ZNRF1 ZRANB2 ZSWIM5

Column: Table_3.xlsx-R1_vs_NR1-Gene_name
Caption: Click here for additional data file
Genes (510): AAMDC AASDH ABI2 ABLIM3 ACHE ACKR3 ACTR3B ADCY6 ADORA2B ADRA2A AGAP4 AGAP6 AHI1 AKT1S1 ALDH1A2 ALDOA ALG13 ALOX12 ANK1 ANKRD9 AP2S1 APLF APP AQP1 ARFIP2 ARL10 ARLN ARMCX5-GPRASP2 ATG10 ATG16L1 ATG2B ATP6V0C ATP6V1E2 ATXN7L2 B3GALT6 BBLN C1orf56 C9orf72 CABP5 CALM3 CAMTA1 CAPRIN2 CARM1 CAVIN1 CBR4 CCDC14 CCDC66 CCDC7 CCDC80 CCDC85C CCDC92 CCNB1IP1 CCNI2 CD151 CD200R1 CD300C CD82 CD9 CDC42EP1 CDIN1 CDIPT CDK2AP1 CDKAL1 CDKN1A CEMIP CENPF CEP44 CEP70 CETN2 CFD CFDP1 CHIC1 CHID1 CHRNA2 CHST7 CLDN12 CLDN5 CLEC1B CLEC2D CLEC2L CLIP2 CLK4 CLTB CLU CMTM5 CNKSR1 CNOT9 CNPPD1 COL6A3 CRACDL CRAT CTDSPL CTIF CTNNBL1 CTPS1 DDX19A DGKH DHRS12 DIP2A DLEU7 DMTN DNAH17 DNAJB2 DNM1 DOHH DORIP1 DPY19L4 DPYSL4 DTNB DTWD1 DTWD2 DUSP6 DYNLL2 E2F1 E2F2 ECHDC3 EEF1AKMT4 EEF1E1 EEIG2 EFNB1 EHD2 EHD3 EIF4EBP1 EIF5B EMILIN1 ENPP5 EPHX1 ERP27 ESPN EXOC3L2 F8 FAHD1 FAM110A FAM124B FAM149B1 FARP1 FASTKD1 FBLN7 FBXO48 FBXW7 FHL3 FIGNL1 FILIP1L FIS1 FNBP4 FNTB FUNDC2 GABARAP GADD45GIP1 GAS2L1 GFI1 GFI1B GFOD2 GLB1L3 GM2A GMPR GNA12 GNAZ GNG5 GNMT GP1BA GPR171 GPRC5B GRAP2 GRK5 GTF3C3 H2AJ H3C6 H4C5 HDX HEBP1 HMBOX1 HOMER2 HOXA10 HPN HSPA14 HTRA1 IBA57 ICAM4 IFT172 IQCB1 IQCN IRAK4 IRF9 ITGA2B ITGB5 JHY JPH4 KCNK6 KCNQ5 KCTD6 KCTD7 KIFC3 KMT5A KNSTRN KNTC1 KRIT1 LANCL1 LDLRAD3 LGALS8 LINS1 LIPT1 LMNA LOX LPL LRRC25 LY6G6F MAF1 MAMLD1 MAP10 MAP1A MARCKSL1 MCUR1 MED11 METTL15 METTL3 METTL4 MGAT4B MGLL MICAL2 MINDY3 MIS12 MLLT10 MMACHC MMP24OS MPC2 MPHOSPH9 MPL MPST MRC2 MRFAP1 MROH8 MSANTD3 MT-ND6 MTURN MTUS1 MYADM MYL9 NAA35 NADSYN1 NANP NAPSA NCR3LG1 NDUFAF3 NDUFAF6 NDUFB9 NDUFS6 NECAP1 NEMP1 NHERF2 NME6 NPIPA1 NPRL2 NR2C1 NRGN NUBPL NUDT1 NUDT18 NUP42 OAF OCM ODC1 ODF2L ORC5 OTUD7A P2RY10 PABPN1L PANO1 PARVB PATL2 PCDH12 PCGF2 PCSK1N PCSK6 PDLIM1 PEAR1 PEX1 PEX12 PEX19 PEX3 PGRMC1 PHF24 PHLDA1 PIAS3 PIGL PIGN PIM1 PINK1 PITPNM3 PKM PLAAT1 PLD3 PLEKHO1 PLK4 PLLP PLPP7 PLXNA2 PMVK POC5 POLI POLL POLR1G PPA2 PPIB PPIP5K1 PPP3CC PRP4K PRR33 PRRT3 PRSS22 PRSS36 PRX PSMA2 PSMD9 PTCD3 PTGIR PTGS1 PTMS PTPA PTPRF PXDC1 RAB3IL1 RALGPS1 RAPGEF3 RARS2 RBAK RBIS RBL1 RBM4 REC8 RETREG2 REV1 RFC5 RFX5 RFXAP RGS16 RHCE RHNO1 RILPL2 RIPOR3 RNF187 RNF208 RNF7 RNFT1 RPLP2 RPRD1A RRP7A RSKR RTKN RXRA SAC3D1 SAMD14 SC5D SDC2 SDC4 SDF2L1 SEC14L5 SEPSECS SERPINF2 SETDB2 SH3BGRL3 SHARPIN SHFL SIRT5 SLC1A5 SLC22A23 SLC25A28 SLC2A9 SLC30A6 SLC35E4 SLC37A4 SLC39A11 SLC39A3 SLC41A1 SLC5A9 SLC6A8 SLC7A5 SLX9 SMARCAD1 SMIM3 SMIM35 SMIM8 SMOX SMS SNN SNRPF SNX32 SOX6 SP140L SPARC SPATA33 SPIN4 SPINT1 SPINT2 SPOCD1 SPR SPRYD3 SPTB SRC SRGAP3 STRIP2 SURF6 SVBP SYNJ2BP SYNPO2 SYTL2 SYTL4 TAF11 TAL1 TAP2 TARBP1 TBXAS1 TFPT TGDS TGM1 THBS1 THOC1 TIA1 TIGD3 TIMCC TIMM22 TIPE1 TLCD4 TLDC2 TMCC2 TMCO4 TMEM107 TMEM184A TMEM255A TMEM260 TMEM51 TMEM69 TMEM86B TNFRSF8 TNNT1 TOLLIP TOR4A TPM1 TRAF5 TREML1 TRIM10 TRMT10A TRMT61B TRNP1 TSEN15 TSPAN33 TSPAN9 TSR3 TST TTC13 TTC31 TTC7B TUBA8 TUBE1 UBA3 UBE2C UBL7 UBXN1 UQCC1 UQCRB USP45 USPL1 VAMP4 VCL VPS8 VWF WIPI1 YAF2 ZACN ZBED8L ZBTB26 ZBTB35 ZBTB49 ZBTB5 ZCCHC17 ZCCHC24 ZDHHC13 ZDHHC23 ZFAT ZFP1 ZFP3 ZFP69B ZMAT2 ZNF202 ZNF211 ZNF250 ZNF254 ZNF26 ZNF276 ZNF283 ZNF358 ZNF473 ZNF490 ZNF512 ZNF532 ZNF540 ZNF565 ZNF567 ZNF594 ZNF680 ZNF697 ZNF711 ZNF75D ZNF765 ZNF768 ZNF805 ZNHIT3 ZNRF1 ZRANB2 ZSWIM5

Column: Table_3.xlsx-R6_vs_NR6-Gene_name
Caption: Click here for additional data file
Genes (58): ACER2 ACHE ADAMTS2 ADAMTS5 ALOX15B APOBEC3B C1orf116 CYP26B1 DAB2IP DMKN DSEL EGF EIF1AY EMP1 ERFE FAM20A FLT3 FOXRED2 FPR3 GCOM1 GFRA2 GGT5 GPER1 GRB14 H2AC8 H2BC11 H2BC21 HBG1 HORMAD1 ITLN1 JUP MRC1 MYZAP NCAPG2 NOXRED1 PARD3 PCYT1B PLA2G4C PLOD2 POLR3K PRTFDC1 RHOBTB1 RNF182 RPS4Y1 SDSL SH3BP4 SIRAL2 SNRNP25 TDRP TLCD2 TMSB4Y TTLL7 UPK3B USP6 USP9Y UTY VEPH1 ZFY
